Paper: PMC6527683 (part 2 of 12)
Gene lists read by software from the paper's tables and supplementary files (Rummagene). Names were converted to human gene symbols, whatever the organism studied; row order is not kept.

Column: 41467_2019_9773_MOESM24_ESM.xlsx-Supplementary_Dataset_21-Supplementary_Dataset_21_Predicted_regulatory_effects_of_genes_NR_CNS_r2_0_5
Caption: Supplementary data 21
Genes (1759): MRGPRG, PDHA2, QKI, WDR25, ELK4, INTS10, MRGPRX1, SALL3, CLEC4E, ZBTB34, EYA3, AKAP1, MBOAT1, C6orf132, GRIA1, KATNAL2, SLC60A1, LAMTOR4, GIMD1, MBL2, ST3GAL1, TDRD5, TMEM184B, METTL3, GM2A, CYSLTR2, ERC2, APOB, ACTL7B, CTNND2, TRPC1, PTGES, PPFIA2, HNRNPLL, DKK1, MCC, INHBA, TTI1, SELENOP, NPC2, SORCS1, AUTS2, METTL15, ADAMTSL1, PARN, HPCAL1, OPRM1, ZFAT, PAG1, RCN1, TTC9, PLCB1, NFIA, PDE1A, WNT5A, MICAL1, NSG2, SLC22A3, RANGAP1, XKR4, LMTK2, OLA1, ZBTB26, MC4R, KCNMA1, PARVB, AAK1, LHFPL2, ASAP1, CAST, SYNDIG1L, PITPNC1, UBL3, ZDHHC13, RBM19, DOCK4, TRPS1, OSBPL3, TUBE1, AKR1C1, ARHGEF10, TRABD2B, SENP1, ZNF92, CDH8, URGCP-MRPS24, UTP18, TOR1B, CDK14, THEMIS2, TNC, FSHR, GJD2, MYO10, LAMTOR3, ID2, MAT2B, GBA3, SFXN1, PTPRZ1, SC5D, MAFB, BANF2, TFAM, KHK, PIK3R5, CLHC1, SLC25A3, MAP2K3, CACNA2D1, FGG, USP31, STMN4, DNPEP, PLPP4, IGF1R, SCNN1G, TCP11L2, NECAP1, SLC24A3, GUCA1A, LHX5, CHCHD10, SIX3, MAF, LEKR1, EP300, CRISPLD1, GALNT2, USP47, FBXO8, NLRP5, DTYMK, GALNT18, TSNARE1, MRPS24, PARD3, PRKG1, MEX3C, CNOT11, SLC31A1, ATP2B2, SGPP1, TPK1, KIAA1614, EPHA4, RGS5, PDCL, GRIK4, BAMBI, RUNX2, FGD4, RAD51AP2, FBXO24, AZGP1, CHRNA7, C3orf38, ELOA2, DESI2, NEK3, GRAMD4, INO80D, ANKRD28, PAK4, STPG2, PDGFD, OPN5, GPC1, CCDC185, PARP8, SEC24D, TMEM212, PRR15, RCN2, DNAJA2, METTL6, ARL4A, DOK5, EFNA5, PSMB7, DNAJC12, HDAC9, NOX4, SYNE1, FOXD3, SMAD2, ZNF331, BTC, OR51F1, ENC1, MSRB3, KLF12, CAPN8, PAQR3, GRIN2A, ANXA10, ENPP6, MOXD1, MYO5C, CCDC190, OCM2, ANKS1B, GIT2, LHX8, CHN1, TEKT3, RASEF, KSR1, AFF3, CHRNA6, KCNJ3, UPP1, FOXN2, SLC17A5, PAX2, ZIC1, C1orf94, SGCG, CYLC2, DNTTIP2, RAPGEF5, ZNF474, PLS1, WT1, MYH13, NBAS, RNF183, TBK1, ACP7, ANGPT1, TBC1D4, TECTA, PRDM2, GRHL2, ART1, LRP1B, WNK2, SAMD13, POMP, ELOVL7, MTFR1, CEACAM5, TMEM272, DCLK2, LTA4H, ADGRA3, FBXO11, SHANK2, GNAL, NOL4, GPCPD1, CTBP2, SPACA7, HERC4, TCL1A, EDAR, PLEKHA2, OR10AD1, DACH1, SLC7A1, LY96, SLC6A15, SYNPO, FABP5, ETS1, CSMD1, SOX1, ADPRHL1, MYBPC1, NPR3, POT1, PEAK1, CCSER1, FSIP2, VEPH1, CNTN2, DRD5, CASP12, TEX10, SLC36A1, VRTN, TNIK, NPVF, RGS9, CSMD3, MSX2, IRX5, SERINC1, PHEX, ART5, LRCH3, FREM3, TTC23, ZNF770, PPFIA1, SLC22A2, CTNNAL1, EEF1A1, DAB1, GRIA4, PLET1, C11orf42, SOX17, TRAPPC14, PTCHD4, CDH20, VSTM2L, FERD3L, TLE3, MTHFD1L, CDK1, PTPRG, RIT2, SYT10, PDZD2, KY, ELF2, CRYZ, DPYSL5, XPOT, SPATA31E1, HNF4G, LECT2, TMEM86A, ZHX2, NCKAP5L, CHMP2B, COPRS, RGS3, COQ2, XPNPEP1, PMEPA1, ZNF385B, SRSF11, XYLT1, RP1, RGS17, SLC5A11, C9orf40, IYD, MATN1, HDAC7, RORB, HDGFL1, PMP2, ARFIP1, ZNF385D, MAP2K4, CDH4, SFXN4, APMAP, SMNDC1, ANKRD33B, ABCA12, LMO3, NCKAP1, SMAD6, RSU1, KLF9, MYL12A, CNDP1, OR1K1, CIROZ, C7orf25, IFT38, SYNJ2BP-COX16, KIAA1328, AFP, TAFA5, CCDC39, LRP2, LRBA, EPHA5, MPV17L, CCL8, RARRES1, PTPRT, POMGNT2, PLD1, GBE1, ID4, ADAMTS2, CDH23, FKBP11, TAFA1, AQR, ANKRA2, WNT1, CHD8, MXD4, TMEM245, KSR2, SMYD2, SDC3, FYN, SLC26A4, LRATD2, PDGFC, BAIAP2L1, KIF2B, RAD23B, ARF1, XRCC2, ELK3, KDM2B, TMEM127, GRM8, ARB2A, TAS2R10, NRN1, TVP23C-CDRT4, IL15, ZNF16, YIPF4, MRPS27, FNDC3A, OTULINL, XXYLT1, EBF3, SLC39A11, KCNIP3, STX7, CTSO, GPER1, ZBTB43, ADCY8, ATP8A1, HDAC4, H1-7, ABCD2, HS3ST3A1, DCC, SNX18, PGLYRP1, NIM1K, SUGCT, AKAP12, EIF5B, TES, WDR7, DGUOK, HTR1A, PLSCR5, ICA1, ZCCHC7, ZNF718, THRB, GALNT17, SMC2, NXPH1, NINJ1, NRG2, PRR4, SEC16B, ABCA4, NPY2R, PUM2, PBX3, MGST2, AEBP2, TFAP2C, UBE2V2, TCF7L1, GPR176, SLC14A1, COL11A1, GCOM1, TP73, ADGRL3, PLAC8, EPHA7, ANKRD1, MYLK, DDX60L, GAL3ST4, LRRC7, MEX3B, COL19A1, FBXO46, SLC15A5, ST8SIA6, PIRT, TJP2, ROCK2, CYP7B1, TAS2R8, WSB1, NIPSNAP3A, DCD, SNX16, BUD23, MMRN1, HMGN3, PRMT8, ALKAL1, DHRS12, ARHGEF15, EIF2AK4, CHRM2, GRXCR2, DPP6, SOX5, ATP8A2, ASB8, MC3R, IMMP2L, ZNF732, ST8SIA5, HACD2, TRPM6, SLC35F3, UNC5CL, KAT2B, PCSK1, SLC22A16, ETV1, CTTNBP2, ALX1, SLC44A5, ANK3, TAFA3, FOXP4, LDHAL6A, C22orf23, SREK1, PLIN2, PPP1R1C, POU6F2, IPO11, AGTR1, MBTD1, GAK, LRATD1, ADAMTS18, PDZRN3, ROBO1, TNFSF13B, MICU1, C2orf68, LMCD1, CDH9, TCF12, ABCA1, TBX3, SHISA3, MRPL57, AP4M1, SLC35B4, FER, RPS3A, PLOD2, KLF11, FIGN, VPS39, INPP4B, DENND4C, CPQ, FBXO28, RIMS1, MC5R, SMPDL3B, DCN, TAS2R7, ALX4, C3orf49, ZFYVE28, SLC5A8, CACNA1E, MTERF1, LYG1, EHD3, YTHDF3, CDNF, GSDMC, NECTIN3, LRP12, MOCS1, KAT6B, REP15, HEPHL1, MGMT, EFCAB7, GOLGA7, SYNDIG1, COX16, KIAA1958, STAC, CLXN, WDR31, TSPAN14, DYNLRB2, TUBB6, SQOR, DUSP19, PRKD1, SHISA6, BMP7, UTP20, CELSR1, LTBP1, COPS3, POLR2M, PLXNA4, XKR8, SLC8A1, KHDRBS3, SH3BP4, THSD1, STAG3, NOL11, PBX1, ZSWIM6, SPP2, ARHGAP24, GAD2, SPMIP11, DEUP1, NUDT7, IFT54, DNAJC5B, TEAD1, HTR1B, DUSP29, PPP1R12A, EXOC4, FRG1, ANKRD50, C1orf87, ZNF717, PLXNA2, DIS3L2, EPCAM, ACTR3B, NOAZFP, CD200, RPP30, CUBN, IRF2, TCL1B, APOH, KIF21A, POLR2B, NETO2, C11orf58, DIPK2A, ISM1, NOVA2, SEMA3E, PUS7L, ACADM, LRRC40, PPIC, ADGRL4, FXN, AASS, ACE, CHRNA10, RRM2, TFAP2A, RGPD6, SNCAIP, ATAD2, FAXC, TMEM232, C7orf33, ASXL3, BPNT2, ZFHX4, RSPO2, SLFN14, DTNA, OR51V1, KIF2A, GALE, SEMA3C, MIS18BP1, ST6GALNAC3, CD180, GHITM, NSUN3, VRK1, KIT, PLPPR1, NCS1, NPBWR1, SOX11, SIPA1L3, NUP35, CBLL1, DISP1, CCKBR, ROR1, PAIP1, CRACR2A, GABRB1, CYP2W1, BOK, ADGRF4, COLGALT2, MYO5A, EPB41L3, TMEM74, KCNH7, NRSN1, SMIM15, FXYD6-FXYD2, GPC6, PRR23E, URGCP, ZNF724, CNTN4, SFTPB, POTED, ADGRB3, NEDD4, KCNK12, MAST4, EPB41L4B, CFAP69, ANK1, TMEM114, ANP32D, TSPYL5, GRK5, LHX2, ERAP1, PARD3B, SKOR2, TMEM178B, VPS8, DCP2, AGT, BICD1, MMUT, GRIP1, UTP14C, TMEM121, MSH6, SEL1L, MYOCD, TP53BP2, ZNF85, FIG4, PIAS2, LDLRAD4, ZNF678, UBFD1, FRAS1, TFAP2B, NKX6-1, TTLL3, GTPBP10, KRABD2, KIAA1755, FNDC3B, SLC27A6, ZNF703, ZNF737, NAA38, IGLL1, PTCHD3, YBX3, NDUFAB1, USH2A, UBE3D, CCDC91, RAB27B, TFAP2D, LCA5, DNAH8, NYAP1, TMEM18, SIPA1L2, EIF3E, GABRG3, ACKR3, ANXA3, ZNF626, TMEM132C, CACNA1B, PAPOLA, FGF12, STRBP, SLC36A4, SYT4, ANXA1, PCDH20, PDE10A, CALM2, ROBO2, OTOGL, GGTLC1, CASP3, BIRC6, MAP10, TAF6, POP4, CCND1, UQCRC2, CPA3, PGM1, CIDEA, ZBTB20, CEMIP2, PLA2G4E, ZBTB35, CCN6, PCDH18, SOBP, AXIN2, BTBD3, DCLK1, NOCT, OTULIN, MCPH1, DDR2, DNAAF5, SLIT2, ANKH, SLFN12L, FMN2, SOX14, ADAMTS15, UACA, CDH6, TSC22D2, RNPEP, RSPO1, L3MBTL2, FAM110B, F13A1, AGFG2, ST6GAL2, TMEM267, FAM76A, MOGAT1, MSRA, DEPDC1, CNOT4, PLEKHG7, NUCKS1, ELP1, ST7, GLI3, UBE2E1, SHISA9, ACO1, SLC24A2, LRRC8C, TGM2, PPP2R2B, DYM, TAAR6, DIP2C, OC90, GDAP1, SNX24, FHIP1B, ALG6, EMC2, NOA1, ADAMTS17, ALK, KIAA1586, LRRC32, SH3BP5, FLT4, GYG1, CNTN6, TMSB10, ST6GALNAC5, CEACAM7, ELMOD1, ERCC8, RGS10, TOX4, NANOS2, RUFY1, ANXA2R, GLCCI1, EIF3H, FAM204A, ADCY9, ARL4C, OSBPL5, CPVL, GRIN2B, MYOD1, OTOS, EMP1, NPTX2, OSBPL10, COX18, HAO1, OR2Y1, SEMA3D, TRIM4, SLC36A2, RARB, FILIP1, CXCL14, MYPOP, PTPRM, TSG101, COX19, CHST11, NME2, NR2F2, MAGEF1, GLRX3, GASK1B, TM4SF4, HAPSTR1, AMER3, MLXIPL, SLCO3A1, PTCD2, SEMA6D, C3AR1, CHL1, SIRT1, TPH2, IGFBP3, ITGA9, UBE2E2, NOVA1, PTCH1, REST, EFHB, MED13L, ZNF254, SLC22A23, CASZ1, MMP26, NTM, ADAP1, ALB, ARHGEF4, TMEM38B, ST8SIA3, GRIK5, SEC31A, SYNRG, HK2, MRPL19, LSAMP, RFXAP, RPRD1B, LYG2, SNX29, DUSP5, TAL2, TCF4, GRB14, DDX18, SUV39H2, ERV3-1, CCDC184, EPHA3, CLDN5, LMLN, SPOPL, WNT3A, IL20RB, MSTN, PRKACG, COX10, INTS6, LRRC4C, TMC3, FEZF1, TIMP3, CEACAM6, CRB2, ATG4B, FGF14, ZAP70, OR52R1, ITGB3BP, FRMD4A, ANKFN1, KCNJ12, TRIO, TPGS2, CDO1, CD96, DRC2, KIF4B, TIMM17A, KCTD12, CEP41, FLT1, CYFIP1, PAAF1, SLC6A11, TMTC2, ARF3, PGBD2, BRINP2, CPXM2, CAV1, DHX35, TMEM266, MMP11, GRIN3A, COL27A1, FAT3, TSPAN3, ALG10B, LPAR1, BSPRY, PRIM2, CMIP, SPAG16, ZNF250, FBXL4, LRFN2, NRSN2, CHP2, OSBPL6, HACE1, MDGA1, POU1F1, FHIT, ZNF641, POM121L12, CDC42BPA, MKI67, SULF1, DSCAML1, BTBD2, CPO, PCDH7, CYS1, ADRA2A, TWF1, NR4A2, TNNI3K, TARBP1, RB1CC1, CHST9, PRDM6, RAB18, XRCC5, RND1, SIX2, ZNF451, CACNA2D3, LILRB3, MCTP2, BAZ1A, NTN1, CLIC5, MGARP, SCFD2, KIAA0825, AKAP19, RASGRP3, LINGO2, AKR1B1, PRKAG2, MYO3B, AKR1C2, PDE7A, PRDM7, CHLSN, RAB12, SPTLC3, GRTP1, LTBP2, DAPK1, PTPRU, PSTPIP1, PODXL, TNPO1, FGGY, RSRC1, NCKAP5, PDCD6IP, TBC1D22A, MB21D2, ATL2, SH3BP5L, RC3H2, PEX2, OR13F1, OPRK1, ALKAL2, SPDYE3, STX12, ATG3, MFSD1, BEND6, FZD1, ACYP2, CPNE8, WNT2, PACRG, TLX3, DNAJC30, SEMA3A, SCEL, GPR158, OTOG, CFAP144, RESP18, MEF2A, OGFRL1, RBM46, GRHPR, DDX60, GRM5, PAX5, AK9, BDKRB2, RPL26, ANKRD13C, ARPC4-TTLL3, SFRP1, PTAFR, FLCN, MRPS35, CA10, MBLAC1, HSDL2, HNMT, CSGALNACT1, STON1-GTF2A1L, ZNF280D, NMUR2, UTP6, MCM7, SLC45A3, INSC, DDIT4L, HEY1, MYCBP2, BPTF, LRRC28, ATF2, ALG11, GAS7, CEACAM3, WNT10B, PRKACB, PLD6, SMIM19, MISFA, TRERF1, C14orf132, BEGAIN, HSD17B3, TLE4, SYNM, ASTN1, CHD9, SUN1, GEMIN5, HGF, TLE1, DYNC2I1, LRAT, WWC1, CLDN12, NLRC3, CDH7, FARS2, ATP7B, OR2K2, ACSS1, DNAH5, RALYL, PTPN5, ASPRV1, SPTY2D1, KCMF1, CAMK1G, EIF4E, PHIP, C2orf92, RNF144B, OR4E2, KLF4, ODF4, LMNTD1, GPT2, RBFOX3, NELL1, CDYL2, GRHL1, NIPA1, NKAIN3, RPA2, SPOCK3, PABPC4L, COBL, CARTPT, CNTNAP3, NUP98, METTL14, GJC3, MTRR, PGPEP1L, ARHGAP10, UROS, TMEM117, LHX4, TNS3, ZHX1, RNMT, ERAP2, LRRC8B, TET3, ZNF692, SYNPO2, PLEKHM3, CCDC178, HS1BP3, RNF130, COPB2, TMBIM6, KCNF1, CCDC59, C12orf76, STK25, EMB, UQCRFS1, CCDC38, CYRIA, NUP205, SYT14, UTP25, NEK2, PDGFRA, SRGAP3, ADGRG6, CTNNA3, IER3IP1, KICS2, DRC9, AJAP1, ZNF141, RASSF3, AP3D1, GFRA1, C6orf118, SERTM1, SLC2A9, CRHR2, MYO16, SRGAP1, MORN3, SAMD8, ZC3HC1, TIAM2, MAP4K4, MAPRE3, KCNS3, PCDH10, LAPTM5, ANKLE2, HSPA14, TMED7-TICAM2, CAMK2D, DNAJB14, CACNB3, FARSB, TMEM68, GIPR, TYW3, LMBRD1, TSC2, DCBLD1, FBN2, ADAMTS1, ADGRB1, CAPN2, PKHD1, LDAF1, LHCGR, CEP112, PMAIP1, MZT1, EDARADD, ZPLD1, NAALADL2, POLR1F, PROX1, SH2D4B, HS3ST3B1, CNTN3, TXNDC9, UGCG, GNL2, CDCA7, SIGLEC15, CCDC60, SORL1, PHACTR3, C12orf56, TRAP1, TWIST2, HECW1, EIF4A3, SAFB2, SOX12, FOXA2, CNGA4, NEK5, ZC3H15, ADAMTS3, TRPM3, TRIM35, TNFRSF13B, ZKSCAN1, NFYA, SNTN, CIMIP1, SLC24A5, TENM4, TMEM169, GRM3, TMEM120B, C10orf105, MKX, SPIC, MOB3B, EIPR1, CSRP3, PRTG, MIMS1, KLF7, HRH2, SMAD3, CDRT15L2, TRAM1L1, LYLDT1, TMPO, RAI14, SYNE2, PDSS2, PLEKHF1, OR52A1, MYOM2, CLNK, ZNF100, MYO3A, SERPINB6, RELN, CTSL, GYPC, PPP1R8, MKLN1, TPRA1, FIP1L1, BEND4, FMNL2, TMEM229B, CTSC, IMPG1, GP6, SNIP1, VSTM5, SLC25A47, TMPRSS15, CADPS, USP7, CGREF1, USP39, DAD1, TAF8, UNCX, CCDC61, HSPB3, ZIC4, KCNQ1, ZSCAN32, TGFBI, STX1A, NDST3, CCL11, PTPN7, STXBP6, PIK3C3, HS3ST2, GJA1, GABRA4, TUBGCP3, REG3G, SOWAHC, ARC, DGKB, CNPY4, ADAMTS20, LCORL, SLF2, MAPKAP1, UBE3C, ATIC, OR13C9, SNX19, B3GLCT, GPAM, CDK6, RABGAP1, ZFAND2A, ZNRF2, PTER, GJB5, DAP, TCHP, FAM163A, HSF2, TSPAN5, TIAM1, ZSCAN21, KCNQ5, MAGI3, CLDN20, CBLN4, GALNTL6, JPH1, LILRB4, THSD4, IQCJ-SCHIP1, E2F3, CNTNAP2, NCAM1, BRD10, FSTL4, ARAP2, TAAR8, RPUSD3, FAM3C, TCERG1L, CHST15, NOS1, TBXT, CSNK1A1L, PIK3C2B, ZFAND4, OR52W1, RGSL1, SNRK, ARPP21, LACRT, PARVG, ZBBX, SLC4A3, B3GAT2, LAMA3, SHLD1, COMMD6, RTN4, VPS37D, CNTNAP5, ZNF804A, CELF4, SNX5, LCTL, DLGAP2, MRGPRX2, GCLM, APBB1IP, ANKRD17, CYB561, PPP1R21, TBC1D8, DKK2, MSI2, STX6, BICC1, AGAP1, INTU, ST18, SERPINB9, HMGCS1, MAP1B, CRNKL1, GUCY2C, MRPS28, RMDN2, PCDH9, SLC30A1, SETBP1, NCR2, SGCD, ITGB5, RGL1, VPS41, THAP1, CPA6, SMOC1, COPS8, NPIPA7, KCNA4, MINDY3, TTLL11, MYL12B, DYNAP, CKAP4, MCU, HACL1, RIGI, BMP2, CCDC69, NIPSNAP3B, EVC2, TENM2, IGFL4, MSANTD3, APPL2, SPATA31D1, KLHL2, COL12A1, NKX2-6, LYZL1, ADCY6, DAPP1, CCL28, KCNU1, CNIH3, BAAT, IGSF11, MROH5, FSTL5, CDH12, PDLIM5, SOX6, MAGI2, FHDC1, CCDC70, NEBL, NEK6, NAV2, NME1-NME2, UTP11, MRPL15, CHD6, RHOB, VIM, TMTC1, SYNJ2BP, STMN2, NPM1, EPHB1, ZNF366, ORAI1, SCAMP1, PCDH15, NRP2, SMOC2, YIPF7, SIM1, ESM1, RAB5A, IGFL3, FCHO2, SH3D19, RUNX1, ERN2, RHOBTB1, ONECUT2, TANC2, BCL9, DNAH14, CREG2, MRTFA, CNIH4, RNF144A, FGF18, BMERB1, ADGRL2, RAB23, OLFM3, TINCR, TECRL, ZCCHC3, STX18, DNAH3, IGSF21, SGPP2, ZNF117, TMEM131, PSD3, OR52A5, NVL, KCNIP4, HTR7, EMSY, TFB1M, VWA3B, GRID1, DPYD, PKD1L1, CFAP61, DIPK1C, PRELID2, CDK5RAP2, TMEM132B, KRAS, ZNF3, IRF6, TRPM1, CREBBP, MGST1, ARHGEF28, MLLT3, ENPP1, DPP10, STC1, REV1, FPGT-TNNI3K, MYEOV, PTHLH, PAPPA, PSKH2, ANXA4, OR13D1, TTC27, ZNF429, GSG1L, COL6A3, HS6ST1, DNAJB6, RBFOX1, C16orf82, CDK18, TAFA4, SORCS3, SAFB, PRKCB, BTF3, PLEKHG1, ELAVL2, DUSP26, RASSF9, SOHLH2, SLC6A9, C12orf75, EFR3A, SERPINI2, WDR72, AREG, HS3ST4, SMC5, CTTN, CCDC141, SLC10A1, OR52E2, ZFPM2, LGR6, SLC35D2, ETNK1, ACTG2, CCBE1, WARS1, SP3, NDUFAF2, UNC5D, WWC2, TUNAR, CD82, NRP1, GLTP, STK17A, RXFP2, FZD5, UEVLD, INPP5A, CLSTN2, ZNF730, COL25A1, ADAM20, DNAH9, ADAMTS5, NBEA, KCTD8, KIAA1217, IFI6, RDH13, CD109, EVA1A, IRX6, HSD17B7, MXD1, SYN3, PTBP3, ADCY5, SV2B, NOX3, FTO, G2E3, COL2A1, NLGN1, CHFR, PTPRD, PRLHR, CDH2, NRG1, MCHR1, SMAD7, SLC10A2, DUSP14, ROS1, ING5, KCTD16, GAA, AGBL5, BLVRA, HACD1, THBS2, SMIM21, CAV2, ARL1, POU3F1, CEACAM4, SSTR4, MON1B, TRDMT1, NRG3, TIGD4, MED6, INMT, GOLGA3, XKR6, GINS4, QPCTL, NT5C1B-RDH14, AKNAD1, RAPGEF2, TMEM154, AGTPBP1, NAF1, ACAP2, ZNF618, PRKCA, CCDC40, ARHGAP17, PRXL2A, DEFB112, STK32B, MEAF6, COPS6, TRPV4, LPA, PLCB4, MPRIP, SPINK2, MGLL, XDH, PCLO, PKP2, TAS2R9, CMKLR2, PXDC1, SLFN13, HPD, PRR20A

Column: 41467_2019_9773_MOESM28_ESM.xlsx-Supplementary_Dataset_25-Supplementary_Dataset_25_Predicted_regulatory_effects_of_genes_NR_Th1_cells_r2_0_5
Caption: Supplementary data 25
Genes (935): WNK2, HACL1, TMED7-TICAM2, OC90, EPHA7, RNMT, APBB1IP, NME2, ST8SIA6, AJAP1, PARP8, OR2Y1, CD109, SPTY2D1, DNAJC30, TTC27, PTPN7, AREG, TRPM3, SLC26A4, TAAR6, GCOM1, DTYMK, TRIM4, RAB27B, PLOD2, ELF2, NR4A2, TAS2R7, NPBWR1, GYG1, AFF3, AQR, MYLK, SH3BP4, NIPSNAP3B, ANXA2R, ZFAT, ADGRB3, RESF1, INTS6, MCPH1, XDH, ZNRF2, SLC60A1, DAPP1, UPP1, SAFB, ASB8, YBX3, TRDMT1, DIPK1C, TFB1M, TSPAN14, ANKRD1, ARL4A, CEACAM5, GOLGA7, CHRNA7, MEX3B, PLIN2, USP39, KAT2B, GABRB1, IGFL4, NECTIN3, STX18, TRIO, TIAM1, PRKACB, PLEKHA2, COX16, FGF12, H3-5, KIF4B, CCDC69, PLEKHG7, AP4M1, OTOG, FOXP4, RANGAP1, PAK4, SLC4A3, OGFRL1, OR51F1, SLC31A1, TDRD5, NPVF, HACE1, IGFL3, EMB, TRPM1, PRR15, SOX17, CCDC70, PAPOLA, THEMIS2, CLXN, WWC2, LRCH3, ANKLE2, LAMTOR3, IER3IP1, HTR7, MBLAC1, PAG1, ZNF100, CCBE1, WDR25, PPP1R8, DAP, IFT38, COX10, NRG3, TMC3, ZNF641, RPRD1B, WNT10B, GAD2, CD180, TRAPPC14, DDX60L, ZNF331, MAST4, TSG101, NEK3, CRNKL1, SAMD9, DCD, TRPM6, BEND6, ANK3, PLAC8, KLF9, WARS1, ACTBL2, NCR2, TTLL3, RIGI, SKOR2, PDSS2, ZNF273, ZBTB35, CEACAM3, KRABD2, ZAP70, CDH20, NAV2, COL25A1, CASZ1, TMEM117, NPIPA7, DNTTIP2, HS3ST4, CSGALNACT1, SLC22A3, LPA, STX1A, DCN, SGCD, STX12, ADAP1, AGBL5, POU6F2, ERN2, SFRP1, INPP4B, PLK2, PHEX, LDLRAD4, ZHX1, TMSB10, POMP, UTP25, HSD17B7, DNAH14, TAS2R8, CLEC4E, MRPL19, RELN, TP53BP2, SYNJ2BP-COX16, PTPN5, TMEM74, IGF1R, TAFA3, ALKAL2, FLT4, ITGB5, BICC1, TINCR, ZFHX4, MRPS24, SYNRG, RC3H2, ALG11, UEVLD, SH3BP5L, PRDM5, TAFA4, UTP18, SYNJ2BP, FIP1L1, GAS7, ATG4B, ZBTB26, SEC24D, SLC24A2, CCDC39, PUM2, PBX3, MAPRE3, CCKBR, RNF144B, MYO16, RESP18, DISP1, TAS2R9, AKAIN1, FAM163A, KCMF1, EIF2AK4, RND1, SNX18, TIAM2, ANP32D, HMGCS1, HSDL2, BTLA, POP4, MYO3B, CCDC184, FRMD4A, SLFN14, ATP8A2, MFSD1, CHMP2B, CPNE8, CAV1, CCDC61, CHD8, UTP11, TYW3, CCL28, SMIM15, SOX12, ACADM, GSG1L, PDGFD, INMT, SLF2, TLX3, PDCL, ZNF737, BCL9, NME1-NME2, ARHGEF15, PAX2, CCN6, PPP1R21, LMBRD1, NEK6, GLCCI1, DNAH8, CACNA1E, GOLGA3, HSPA14, TSPAN5, MAPKAP1, CAV2, PPIC, NOA1, UNCX, POLR2B, MGARP, SETBP1, ADAMTS1, PLEKHM3, GNAL, PRKACG, ZNF366, KIAA1328, DOCK4, SIX3, METTL14, TRPC1, SYT14, STMN2, RAPGEF5, FKBP11, CYP39A1, ZNF451, FAM76A, CDH6, AFP, ZNF618, ASAP1, CLDN12, LHX8, PROX1, DDX60, UBFD1, AMER3, KIAA0825, SMIM19, MB21D2, FNDC3B, ZBTB20, MRPS28, MON1B, B3GAT2, VIM, MMRN1, STC1, FHIP1B, CCDC59, TCF12, BRD10, NRP2, ACO1, PRKD1, CDK18, DIPK2A, FLT1, FGF14, GCLM, NKX6-1, ATP2B2, DNAJA2, RAD23B, TES, TMBIM6, LHFPL2, APPL2, LEKR1, KCTD8, CIROZ, OTULINL, PCSK1, XPOT, SC5D, ATAD2, XKR8, VSTM5, PLEKHG1, HAPSTR1, C10orf105, FLCN, ADAMTSL1, DCP2, MSANTD3, DRC2, PRKAG2, GHITM, CHFR, ADCY5, HDAC7, SH3BP5, METTL6, ST8SIA5, RCN2, TNFSF13B, PSTPIP1, CACNB3, HEY1, ADAM20, CRYZ, GRHL1, DYNAP, FOXD3, FIG4, SLC35B4, SHISA3, INPP5A, ART1, EFNA5, SPP2, RNF130, MGST2, PLPP4, SYNE1, PRLHR, TET3, TBXT, TCF7L1, CKAP4, MCC, CEACAM6, CNIH3, HACD2, SUN1, ALB, SORL1, TPGS2, HERC4, NUCKS1, APMAP, PLEKHF1, DHRS12, LRBA, STMN4, FXN, UGCG, HS3ST3B1, MCM7, CDK14, LILRB4, CD2AP, BIRC6, ING5, PRXL2A, OSBPL6, RABGAP1, STAG3, C11orf58, AGFG2, YIPF4, ROS1, EMP1, VRK1, RPP30, MAD2L1, MYL12A, TPH2, L3MBTL2, EPHA4, TMEM272, MMP11, CXCL14, SYNPO2, URGCP, SLC36A4, MORN3, ERAP2, NEK5, SEC31A, C3AR1, KLF12, CYS1, FBXL4, ANKRD17, TWF1, CDO1, MRPS27, TRERF1, COPB2, PIK3C2B, SMAD7, GPR176, RGS3, PTCHD3, FABP5, CLHC1, NUP35, VPS39, RSU1, RAB18, PLD1, DYNLRB2, PLD6, LRP2, PEX2, EIF3E, SYNM, ALG6, POT1, TMEM86A, EIPR1, TMEM120B, GIT2, ACP7, MAP10, XKR6, ADGRG6, DUSP5, MKX, FBXL17, MAGI3, EMC2, GRM5, SYNE2, ELOVL7, COL28A1, SLC44A5, RTN4, CDH23, GJD2, COX7B2, RAI14, MYPOP, CCDC185, SMYD2, OPRK1, CCDC190, LRRC8C, LCTL, KCNJ3, NUDT7, EMSY, DCBLD1, RRM2, ZC3HC1, GRHL2, IRF2, CCDC60, DENND4C, KSR1, SAMD8, ATF2, GRID1, ATG3, CLIC5, ZBBX, C16orf82, SMAD6, NUP205, INTS10, MED6, EYA3, AKAP1, LHX2, HNF4G, ARL4C, ZFAND4, SLFN12L, CEACAM7, TMEM184B, TUBE1, ZBTB43, PTCH1, CD96, KAT6B, CTXN3, FER, DRC9, PLXNA2, LDHAL6A, TUBB6, CCDC38, ISM1, MBTD1, TBC1D4, MRGPRX1, CHCHD10, TIMM17A, GAL3ST4, ART5, EHD3, SFXN4, OSBPL3, DPYD, FAM204A, REST, MC4R, SLC22A16, CAPN8, C2orf68, ADAMTS2, TOX4, ELP1, ZDHHC13, CRHR2, RARRES1, CAMK1G, USP31, EP300, SNX29, CCL11, CAST, TMEM18, HMGN3, ONECUT2, CDYL2, TAF8, TEAD1, BPTF, GNL2, SLC45A3, AZGP1, ZFAND2A, LMNTD1, PDE10A, MYL12B, DSCAML1, OR2K2, APOH, FILIP1, UBE3C, NOX3, RUNX1, QPCTL, FYN, TCP11L2, XRCC5, SELENOP, MYOD1, CAMK2D, C3orf49, NFYA, SERPINB9, NLRC3, CARTPT, SAMD13, NKX2-6, PSMB7, ATP7B, NECAP1, YIPF7, PRIM2, ARFIP1, FAXC, ANKRD13C, ADAMTS20, GALNT18, SLFN13, SPTLC3, C11orf42, SENP1, ACSS1, CYSLTR2, CDK5RAP2, TSC22D2, RPUSD3, MRPS35, CTTNBP2, ODF4, MAF, ERCC8, SLC17A5, UTP6, TAF6, WDR7, LAMA3, SGPP1, DAD1, MTFR1, KDM2B, IQUB, IYD, REV1, RCN1, NAA38, MLLT3, CLDN20, ACAP2, ZSCAN32, ID4, PPFIA2, PDE7A, FOXN2, NCKAP5L, CHLSN, CPA3, CCL8, METTL3, ANKH, GEMIN5, TIMP3, LCA5, SIRT1, CELSR1, TAL2, ZNF92, OPN5, TMEM131, COPS3, SRSF11, ATP8A1, CTBP2, PMP2, CYP2W1, CNPY4, FBXO28, RAB23, INO80D, KIF21A, ARB2A, TECTA, MOCS1, LDAF1, RASGRP3, COMMD6, TMTC1, NUP98, SERPINB6, FHDC1, CREG2, PRMT8, CFAP61, PARD3B, NPM1, RBFOX3, ADGRF4, CAPN2, CASP12, EBF3, LRRC8B, RDH13, SLC7A1, PLS1, CNTN2, PRDM6, PDE1A, NINJ1, ZSWIM6, ITGA9, KRAS, GRAMD4, LRRC7, RB1CC1, NBEA, KLHL2, NDUFAB1, TMEM245, SERPINI2, CIDEA, CCDC91, TNFRSF21, HS3ST2, CHD6, FXYD6-FXYD2, CHN1, C12orf75, SUV39H2, OR52R1, XYLT1, DNAJB14, CTTN, BAZ1A, ELK3, PGBD2, RPL26, ORAI1, UBL3, PRKCA, LPAR1, ZNF692, CFAP144, OR52W1, CPXM2, VPS37D, EIF5B, PITPNC1, C12orf56, COX19, TMEM127, KATNAL2, BTG3, ARHGEF4, BUD23, AP3D1, TMEM38B, MRGPRX2, EIF4E, LACRT, KCNQ5, CA10, SERINC1, COQ2, PTPRU, MRPL15, AAK1, CCT6B, ALG10B, ANXA3, AGAP1, DAB1, GM2A, CNTNAP3, H4C16, PLPPR1, EVA1A, FBXO46, URGCP-MRPS24, DLGAP1, SP3, FLRT2, GJA1, SOX6, COL19A1, ST8SIA3, COPS6, LRAT, KIT, GRIP1, PRKCB, RSPO1, ZKSCAN1, POLR2M, CRACR2A, SIPA1L2, TMEM212, STRBP, NIPSNAP3A, MYO5A, TNIK, NRP1, GLTP, GUCY2C, GIPR, DPYSL5, TCHP, ANKRD28, MEF2A, KLF11, TRIM35, PAQR3, PARVG, MISFA, COL6A3, ARF3, COX18, KCNF1, LRFN2, TP73, HSF2, ZBTB34, ELMOD1, CNOT4, DEUP1, TARBP1, CCSER1, OTULIN, SYN3, ZNF770, SLCO3A1, CHP2, WT1, AICDA, SAFB2, TRAP1, LRRC40, PGPEP1L, SLC14A1, SIGLEC15, SIX2, FGG, AGTPBP1, NDUFAF2, ARHGAP17, CHL1, ZNF3, GJC3, ERAP1, FAM110B, PTPRT, AKR1B1, UBE2V2, RGS9, DNPEP, RIMS1, DESI2, DNAJC12, SOBP, AXIN2, GINS4, DIS3L2, ROCK2, TTI1, ARPC4-TTLL3, ARHGAP10, SMAD3, PTBP3, ADAMTS5, SCNN1G, DGUOK, TMPO, GSDMC, CHRNA10, C9orf40, RMDN2, TPK1, PGLYRP1, ZNF117, BAMBI, ZNF718, CELF4, LGR6, PGM1, POU3F1, MICAL1, POU3F2, ZFYVE28, DNAH3, WNT1, SYT4, GRXCR1, TXNDC9, MC5R, BSPRY, CDK6, SYNDIG1L, LTA4H, ELK4, PIAS2, SYNDIG1, KCTD12, TAAR8, TMEM232, HEPHL1, SMAP1, MLXIPL, RNPEP, MEX3C, DYM, GPCPD1, CEP112, VRTN, OR4E2, DUSP19, NOCT, PTHLH, SMNDC1, FGF18, CNDP1, KIAA1586, GABRA4, DDIT4L, KICS2, DNAJB6, TEX10, SLC10A2, ZSCAN21, PAX5, PPFIA1, SLC22A2, COPS8, CTSC, CD200, UNC5CL, ADAMTS18, UQCRC2, MAP1B, ANXA4, CDCA7
